Paper: PMC12090182
Gene lists read by software from the paper's tables and supplementary files (Rummagene). Names were converted to human gene symbols, whatever the organism studied; row order is not kept.

Column: cb5c00097_si_002.xlsx-Table_S5_K192_NanoBRET-Target
Genes (181): AAK1, ABL2, AKT2, AURKA, AURKB, AURKC, AXL, BMP2K, BMX, BRSK1, BRSK2, BTK, CAMK1, CAMK2A, CAMK2D, CDK14, CDK15, CDK16, CDK17, CDK18, CDK2, CDK20, CDK3, CDK4, CDK5, CDK6, CDK7, CDK9, CDKL1, CDKL2, CDKL3, CDKL5, CHEK2, CILK1, CLK1, CLK2, CLK4, CSNK1A1L, CSNK1D, CSNK1G2, CSNK2A1, CSNK2A2, DAPK2, DCLK3, DYRK1A, DYRK1B, EPHA1, EPHA4, EPHA6, EPHA7, EPHB1, EPHB4, ERN1, ERN2, FER, FES, FGFR2, FGFR3, FGFR4, FLT3, FYN, GAK, HIPK2, HIPK3, HIPK4, IGF1R, IKBKE, INSR, IRAK3, IRAK4, ITK, JAK3, LATS1, LATS2, LCK, LIMK1, LIMK2, LRRK2, LTK, MAP3K10, MAP3K11, MAP3K12, MAP3K19, MAP3K2, MAP3K20, MAP3K21, MAP3K3, MAP3K4, MAP3K9, MAP4K1, MAP4K2, MAP4K3, MAP4K5, MAPK10, MAPK11, MAPK14, MAPK4, MAPK6, MAPK8, MAPK9, MARK2, MARK4, MAST3, MAST4, MELK, MERTK, MET, MKNK2, MST1R, MUSK, MYLK2, MYLK3, MYLK4, NEK1, NEK11, NEK2, NEK3, NEK5, NEK9, NIM1K, NLK, NTRK1, NTRK2, NUAK1, PAK4, PHKG1, PHKG2, PKMYT1, PLK2, PLK3, PLK4, PRKAA1, PRKAA2, PRKACA, PRKACB, PRKCE, PRKX, PTK2, PTK2B, PTK6, RET, RIOK2, RIPK1, RIPK2, RPS6KA1, RPS6KA2, RPS6KA3, RPS6KA4, RPS6KA6, SBK3, SIK1, SIK2, SLK, SNRK, SRMS, STK10, STK11, STK16, STK17B, STK3, STK32B, STK33, STK35, STK36, STK38, STK38L, STK4, TBK1, TEC, TEK, TIE1, TLK1, TNK1, TNNI3K, TXK, TYRO3, ULK1, ULK2, ULK3, WEE1, WEE2

Column: cb5c00097_si_002.xlsx-Table_S6_Eurofins_Selectivity-DiscoveRx_Gene_Symbol
Genes (359): AAK1, ABL2, ACVR1, ACVR1B, ACVR2A, ACVR2B, ACVRL1, AKT1, AKT2, AKT3, ALK, ANKK1, AURKA, AURKB, AURKC, AXL, BLK, BMP2K, BMPR1A, BMPR1B, BMPR2, BMX, BRAF, BRSK1, BRSK2, BTK, BUB1, CAMK1, CAMK1D, CAMK1G, CAMK2A, CAMK2B, CAMK2D, CAMK2G, CAMK4, CAMKK1, CAMKK2, CASK, CDC42BPA, CDC42BPB, CDC42BPG, CDK11A, CDK11B, CDK13, CDK14, CDK15, CDK16, CDK17, CDK18, CDK2, CDK3, CDK4, CDK5, CDK7, CDK8, CDK9, CDKL1, CDKL2, CDKL3, CDKL5, CHEK1, CHEK2, CHUK, CILK1, CIT, CLK1, CLK2, CLK3, CLK4, COQ8A, COQ8B, CSF1R, CSK, CSNK1A1, CSNK1A1L, CSNK1D, CSNK1E, CSNK1G1, CSNK1G2, CSNK1G3, CSNK2A1, CSNK2A2, DAPK1, DAPK2, DAPK3, DCLK1, DCLK2, DCLK3, DDR1, DDR2, DMPK, DSTYK, DYRK1A, DYRK1B, DYRK2, EGFR, EIF2AK1, EIF2AK2, EPHA1, EPHA2, EPHA3, EPHA4, EPHA5, EPHA6, EPHA7, EPHA8, EPHB1, EPHB2, EPHB3, EPHB4, EPHB6, ERBB2, ERBB3, ERBB4, ERN1, FER, FES, FGFR1, FGFR2, FGFR3, FGFR4, FGR, FLT1, FLT3, FLT4, FRK, FYN, GAK, GRK1, GRK2, GRK3, GRK4, GRK7, GSK3A, GSK3B, HASPIN, HCK, HIPK1, HIPK2, HIPK3, HIPK4, HUNK, IGF1R, IKBKB, IKBKE, INSR, INSRR, IRAK1, IRAK3, IRAK4, ITK, KDR, KIT, LATS1, LATS2, LCK, LIMK1, LIMK2, LRRK2, LTK, LYN, MAK, MAP2K1, MAP2K2, MAP2K3, MAP2K4, MAP2K5, MAP2K6, MAP2K7, MAP3K1, MAP3K10, MAP3K11, MAP3K13, MAP3K15, MAP3K19, MAP3K2, MAP3K20, MAP3K3, MAP3K4, MAP3K5, MAP3K6, MAP3K9, MAP4K1, MAP4K2, MAP4K3, MAP4K4, MAP4K5, MAPK1, MAPK10, MAPK15, MAPK3, MAPK7, MAPK8, MAPK9, MAPKAPK2, MAPKAPK5, MARK1, MARK2, MARK3, MARK4, MAST1, MATK, MELK, MERTK, MET, MINK1, MKNK1, MKNK2, MST1, MST1R, MTOR, MUSK, MYLK, MYLK2, MYLK4, MYO3A, MYO3B, NEK1, NEK10, NEK11, NEK2, NEK3, NEK4, NEK5, NEK6, NEK7, NEK9, NIM1K, NLK, NTRK1, NTRK2, NTRK3, NUAK1, NUAK2, OSR1, PAK1, PAK2, PAK3, PAK4, PAK5, PAK6, PDGFRA, PDGFRB, PDPK1, PHKG1, PHKG2, PI4KB, PIK3C2B, PIK3C2G, PIK3C3, PIK3CA, PIK3CB, PIK3CD, PIK3CG, PIKFYVE, PIM1, PIM2, PIM3, PIP4K2B, PIP4K2C, PIP5K1A, PIP5K1C, PKMYT1, PKN1, PKN2, PLK1, PLK2, PLK3, PLK4, PRKCD, PRKCE, PRKCH, PRKCI, PRKCQ, PRKD1, PRKD2, PRKD3, PRKG1, PRKG2, PRKX, PTK2, PTK2B, PTK6, RAF1, RET, RIOK1, RIOK2, RIOK3, RIPK1, RIPK2, RIPK4, ROCK1, ROCK2, ROS1, RPS6KB1, SBK1, SGK1, SGK2, SGK3, SIK2, SIK3, SLK, SNRK, SRC, SRMS, SRPK1, SRPK2, SRPK3, STK10, STK11, STK16, STK17A, STK17B, STK24, STK25, STK26, STK3, STK32A, STK32B, STK32C, STK33, STK35, STK36, STK38L, STK39, SYK, TAOK1, TAOK2, TAOK3, TBK1, TEC, TEK, TESK1, TGFBR1, TGFBR2, TIE1, TLK1, TLK2, TNIK, TNK1, TNK2, TNNI3K, TRPM6, TSSK1B, TSSK3, TTK, TXK, TYRO3, ULK1, ULK2, ULK3, VRK2, WEE1, WEE2, WNK1, WNK2, WNK3, WNK4, ZAP70

Column: cb5c00097_si_002.xlsx-Table_S6_Eurofins_Selectivity-Entrez_Gene_Symbol
Genes (389): AAK1, ABL1, ABL2, ACVR1, ACVR1B, ACVR2A, ACVR2B, ACVRL1, AKT1, AKT2, AKT3, ALK, ANKK1, AURKA, AURKB, AURKC, AXL, BLK, BMP2K, BMPR1A, BMPR1B, BMPR2, BMX, BRAF, BRSK1, BRSK2, BTK, BUB1, CAMK1, CAMK1D, CAMK1G, CAMK2A, CAMK2B, CAMK2D, CAMK2G, CAMK4, CAMKK1, CAMKK2, CASK, CDC42BPA, CDC42BPB, CDC42BPG, CDK11A, CDK11B, CDK13, CDK14, CDK15, CDK16, CDK17, CDK18, CDK19, CDK2, CDK3, CDK4, CDK5, CDK7, CDK8, CDK9, CDKL1, CDKL2, CDKL3, CDKL5, CHEK1, CHEK2, CHUK, CILK1, CIT, CLK1, CLK2, CLK3, CLK4, COQ8A, COQ8B, CSF1R, CSK, CSNK1A1, CSNK1A1L, CSNK1D, CSNK1E, CSNK1G1, CSNK1G2, CSNK1G3, CSNK2A1, CSNK2A2, DAPK1, DAPK2, DAPK3, DCLK1, DCLK2, DCLK3, DDR1, DDR2, DMPK, DSTYK, DYRK1A, DYRK1B, DYRK2, EGFR, EIF2AK1, EIF2AK2, EIF2AK4, EPHA1, EPHA2, EPHA3, EPHA4, EPHA5, EPHA6, EPHA7, EPHA8, EPHB1, EPHB2, EPHB3, EPHB4, EPHB6, ERBB2, ERBB3, ERBB4, ERN1, FER, FES, FGFR1, FGFR2, FGFR3, FGFR4, FGR, FLT1, FLT3, FLT4, FRK, FYN, GAK, GRK1, GRK2, GRK3, GRK4, GRK7, GSK3A, GSK3B, HASPIN, HCK, HIPK1, HIPK2, HIPK3, HIPK4, HUNK, IGF1R, IKBKB, IKBKE, INSR, INSRR, IRAK1, IRAK3, IRAK4, ITK, JAK1, JAK2, JAK3, KDR, KIT, LATS1, LATS2, LCK, LIMK1, LIMK2, LRRK2, LTK, LYN, MAK, MAP2K1, MAP2K2, MAP2K3, MAP2K4, MAP2K5, MAP2K6, MAP2K7, MAP3K1, MAP3K10, MAP3K11, MAP3K12, MAP3K13, MAP3K14, MAP3K15, MAP3K19, MAP3K2, MAP3K20, MAP3K3, MAP3K4, MAP3K5, MAP3K6, MAP3K7, MAP3K9, MAP4K1, MAP4K2, MAP4K3, MAP4K4, MAP4K5, MAPK1, MAPK10, MAPK11, MAPK12, MAPK13, MAPK14, MAPK15, MAPK3, MAPK4, MAPK6, MAPK7, MAPK8, MAPK9, MAPKAPK2, MAPKAPK5, MARK1, MARK2, MARK3, MARK4, MAST1, MATK, MELK, MERTK, MET, MINK1, MKNK1, MKNK2, MST1R, MTOR, MUSK, MYLK, MYLK2, MYLK3, MYLK4, MYO3A, MYO3B, NEK1, NEK10, NEK11, NEK2, NEK3, NEK4, NEK5, NEK6, NEK7, NEK9, NLK, NTRK1, NTRK2, NTRK3, NUAK1, NUAK2, OXSR1, PAK1, PAK2, PAK3, PAK4, PAK5, PAK6, PDGFRA, PDGFRB, PDPK1, PHKG1, PHKG2, PI4KB, PIK3C2B, PIK3C2G, PIK3C3, PIK3CA, PIK3CB, PIK3CD, PIK3CG, PIKFYVE, PIM1, PIM2, PIM3, PIP4K2B, PIP4K2C, PIP5K1A, PIP5K1C, PKMYT1, PKN1, PKN2, PLK1, PLK2, PLK3, PLK4, PNCK, PRKAA1, PRKAA2, PRKACA, PRKACB, PRKCD, PRKCE, PRKCH, PRKCI, PRKCQ, PRKD1, PRKD2, PRKD3, PRKG1, PRKG2, PRKX, PRP4K, PTK2, PTK2B, PTK6, RAF1, RET, RIOK1, RIOK2, RIOK3, RIPK1, RIPK2, RIPK4, ROCK1, ROCK2, ROS1, RPS6KA1, RPS6KA2, RPS6KA3, RPS6KA4, RPS6KA5, RPS6KA6, RPS6KB1, SBK1, SGK1, SGK2, SGK3, SIK1, SIK2, SLK, SNRK, SRC, SRMS, SRPK1, SRPK2, SRPK3, STK10, STK11, STK16, STK17A, STK17B, STK24, STK25, STK26, STK3, STK32A, STK32B, STK32C, STK33, STK35, STK36, STK38, STK38L, STK39, STK4, SYK, TAOK1, TAOK2, TAOK3, TBK1, TEC, TEK, TESK1, TGFBR1, TGFBR2, TIE1, TLK1, TLK2, TNIK, TNK1, TNK2, TNNI3K, TRPM6, TSSK1B, TSSK3, TTK, TXK, TYK2, TYRO3, ULK1, ULK2, ULK3, VRK2, WEE1, WEE2, WNK1, WNK2, WNK3, WNK4, YES1, ZAP70
